Paper: PMC12903644 (part 1 of 4)
Gene lists read by software from the paper's tables and supplementary files (Rummagene). Names were converted to human gene symbols, whatever the organism studied; row order is not kept.

Column: 12967_2025_7606_MOESM3_ESM.xlsx-Up_Regulated-Gene
Genes (1846): PLEKHA1, MTSS2, PET100, HIC2, CALCOCO2, TMEM255B, CATSPERG, LACTB, SLC16A6, HS6ST1, ZNF264, HSPB6, ACADVL, ZNF628, SPINT4, PEA15, TRPT1, MTCH1, RNF187, MTFP1, WIPF2, NFKBIE, GRIA1, FBXO44, ATF3, RHOG, TUBB2A, CLEC4A, ENTREP3, PGM1, TRIM8, DCUN1D3, MRNIP, EZH1, IL17RD, ALDOC, S1PR2, LRIG1, RNF24, FEM1C, CRY2, RAB3IL1, GPR22, POLR3D, IGFBP4, COL11A2, UBE2M, KIAA2013, IKBIP, PHF21A, RNF40, HOXB9, AHNAK, COL13A1, VGF, PMM2, ELOF1, MINK1, SIPA1L2, B3GAT2, CD99, RASA4B, CERCAM, SLC44A2, CCSAP, PMEPA1, CDHR5, NAB2, TNS1, TSC22D4, SIGIRR, MAP3K12, LSMEM1, MPP2, RAB13, LZTS2, NARF, SAMTOR, SEC24A, PKD1, KSR1, HP, SLC75A1, ZNF470, PHF3, FRAS1, SFSWAP, MZT2A, BMPER, RFNG, MAPK3, DPH1, MRPS5, PTPRN, CLU, MATR3, ZFYVE1, RAB20, NHS, ZIC2, PIP5KL1, PITPNM2, SH3BP5, CIB1, ITPRIP, SLC26A6, CCNG2, ATP2C2, RNF19A, ALOXE3, NELL2, NKAIN1, SNX3, PTP4A1, BCL2L2-PABPN1, DIRAS1, ENPP2, RBM39, ARVCF, ZNF574, TMEM134, ZNF385A, NPRL2, PLAUR, LEAP2, MXI1, TEX29, SSBP2, EPN2, RNF2, NCKIPSD, KDM5C, SACK1G, ASB14, ITPR1, NENF, SMAP1, SELENOW, PRKRIP1, ZMYND10, PARP6, EGFL7, FBXW5, SPATA2L, COL20A1, RHBDL1, KCNH1, EMC6, CLCN2, DYNLRB1, STC1, TMEM184B, SLITRK2, SLC35E4, NDNF, RAB40C, BRD4, LYPD1, CLK1, NEO1, RASSF2, PACS1, RNF112, RMP24, COL17A1, CLN8, IGF1R, FOSL2, ID2, PFKP, SYT17, SLC45A1, GIMAP5, CHST15, ZRSR2, UBTD1, SLC38A5, HMOX1, BAX, SPMIP6, LRP12, CASKIN1, DDX50, SMOX, TMEM80, HSPG2, LMAN1, SH3BP1, MINDY1, GZF1, EPB41L1, RILPL1, KRABD3, CIAO3, FLCN, NR2F1, APBB3, DDIT4, UBALD2, PFKFB4, DHH, SLC39A7, RNF38, STBD1, PABPN1, PPP2R2C, ADAMTSL2, SPDYE5, GBE1, LSM12, SRCIN1, SLC25A4, UBE2O, CRMP1, VLDLR, MAGIX, KRT17, RPS29, ZDHHC9, SEC61A1, GADD45B, TGFBR1, DNAJB2, NFASC, AMPD2, PTPRH, TJAP1, EGR1, GPS2, TRNAU1AP, ATG101, EDA2R, SAMD14, ZBTB7B, DLX2, POLR2J, DTNA, KDM7A, MED26, CAPN5, AEN, MKNK2, PDLIM2, SRSF4, QPCTL, UNC5B, ENO2, SLC2A14, CRISPLD2, FKBP15, OBSCN, PLEKHG3, DUSP23, TNK1, FAM117B, NOP53, PER2, SPICE1, ZNF185, ADAM32, F3, UQCRHL, COL1A1, TBC1D3, NEFL, FOXF1, CIART, TAFA5, CDRT4, FKBP8, CPEB2, OTUD7B, AKAP17A, PNRC1, DDIT3, NXN, SPSB2, POFUT4, RBPJ, NPEPPS, VAT1, RP9, MRC2, UBA52, SPATA7, CLDN14, KCNJ11, CBLB, TLX2, LRRC73, H1-0, CABIN1, GDNF, IL32, COA8, SEC24D, TNKS, SYT7, ERF, SLC17A7, LIN54, SUPT5H, BHLHE40, SPOCK1, CDKN1A, TPI1, SEC31B, RTN4RL2, KANK3, FAM167B, MAP3K8, ELOA, IBA57, GPT2, TEC, PARP16, MZT2B, ELL2, F12, GNAT1, KRT16, CTSH, USP12, UHRF2, KLF5, TRPV3, ETV2, NFKBIL1, ABCB6, DSP, TLE6, GYPC, SLC16A3, HELZ, ZBTB43, PCYT1B, ABCA7, MT1X, ZNF592, SH2D3A, RORA, FAM193B, GRIK4, NRN1, LCOR, TFE3, ZEB2, SLC29A1, UNC119, CTIF, DMTF1, CSTA, PDK3, PLSCR3, CA3, SNX33, MAP1LC3B2, IFITM3, CBL, SERTAD1, PLXNA4, PSD2, HCN2, ABTB3, VPS37D, KLHL17, RPL27A, ZNF581, NPTXR, PPAN, BRSK1, ACKR3, GPSM1, NACAD, EIF1B, FAM161B, SEMA4D, SMS, GIT1, CA5B, SCRG1, MICALL2, C2, ANO7, MUC13, C1orf54, TMEM178B, ATN1, NECAB2, BRSK2, RPLP2, DNAH10, PPFIA1, FAM20A, SLC17A9, FHL2, GPR21, MATK, TMCC2, FAM107B, ISYNA1, RFX2, BACE2, PHPT1, HIVEP2, NNAT, DMWD, GRB10, FAM149A, SOAT2, SEC61G, AP3S1, MAP1LC3B, EOLA1, BOK, FNTB, MLX, DUSP1, OGFR, BBS1, SH3TC1, CREB3, SLC60A2, ACVR2B, ZNF579, RPS28, YEATS2, UBC, FSTL3, GJB3, TP73, AKR7A2, FSD1L, ZBTB4, MED10, RAB9A, WFIKKN1, TMEM45A, GNA13, PPP1R13L, PRR36, INSIG2, PIM1, GRIN2B, RNF150, JAM2, EMC9, JUN, SPATS2, SPINDOC, BRD2, BCL7A, ANKHD1, PIAS4, DDB2, SH3BGRL3, METTL26, IL18BP, NOG, GPHA2, IPPK, FOXC2, ZBTB41, MIB2, SNAPC3, MFSD2A, CLEC2B, RNF167, FAM110A, SACK1A, ZNF703, PRR5L, DHPS, NUP58, ZFAND3, ERFL, RGS3, CCDC102A, HDAC3, CGN, BIN3, EPOR, CHIC2, ZNF143, FTH1, REEP2, RNF215, SMNDC1, MOB3A, UFSP2, RPS21, TUFT1, TBC1D10A, SIM2, CDC42, IGSF6, FHL3, SLC6A12, ARL6IP4, TUBA4A, PCGF2, FOXN3, TBX2, LDHD, RILP, TPSAB1, RAB39B, ZNF526, CD3D, COL5A1, RASSF1, SLC22A8, NOTCH4, WHRN, C19orf81, SPRED3, HEATR9, MICA, IL11, ZNF699, TMOD1, CISH, GPR160, GRM4, BAIAP2, ABL1, HBP1, ANGPTL3, CDR2L, EPS15L1, RHPN2, XRRA1, TPST2, BNIP3, TFEB, CRABP2, GLIS2, EPAS1, SH3GL1, LRP10, CCDC107, THEMIS2, PMM1, TMEM40, SERTAD3, SLC25A37, GJC2, FLRT1, RIOK3, SYT5, FGF18, FBLN1, MKRN1, KDM2A, ARFGAP1, POLR2H, FOXO6, PLA2G4D, EIF4EBP1, ZBTB25, DRC9, UPK2, DAGLB, TPD52, ITPKA, DEDD, INAFM1, NAA80, UGP2, GTF2F1, SCAPER, MRPS24, COL7A1, TNFRSF10D, COPS9, GDPD3, MMP17, ZNF133, DOK3, TNNT3, SFMBT2, ZNF2, BANP, PELO, GOLGA6L9, TMUB2, ZNF138, XPNPEP1, SDK1, KLF11, S100A13, FIBCD1, MAPT, EPB41L4B, ZNF233, COLEC11, FAM78B, FBLIM1, AMPD3, GRK5, LRP2BP, WFDC3, ARMCX2, PAQR7, LNPK, RPL39, CFAP20DC, CDH24, PLIN2, SPACA6, THAP8, AKAP10, MAPK7, ERRFI1, AVPR2, SMTN, ANGPTL8, GLYATL1, PYY, CREBZF, COMTD1, SARNP, MYO1B, BCL11B, JMJD6, ZYX, OR52B4, CTDP1, BCAP29, TEF, CCDC62, KLK5, CSRNP1, ODAD3, TRIM17, LBX2, PPP1R12B, ARHGEF39, P4HB, DNPEP, PTTG1IP, ZMAT5, ZNHIT3, TSLIG3C, TXNDC17, TIMP1, C2orf92, PIM2, CBFA2T2, PPP1R21, BRK1, KDM4C, UAP1L1, NPHP3, PHC3, MAMDC4, CACNB4, EIF4A1, POLL, LTBP3, FHL1, TRIM46, TBX3, CBX4, AGPAT2, MAGED2, RAB6A, HSF4, OSER1, LRRC42, TLCD3A, P4HA1, CLIP2, TBX19, ANKRD55, IMPDH1, TMED9, ZNF224, DGKG, RELT, C6orf132, AVPI1, PPFIA4, CCNI, EHD2, DOCK6, C13orf46, HK1, LRP1, ZNF79, ICAM1, PGM2L1, SLC12A4, ETS2, EBLN2, SERPINE1, SESN2, SLPI, NPC2, PLCB3, ARL4C, RAC2, HDAC11, PORCN, RIMS3, RAPGEF4, PER1, DDX41, FHIP1A, ADRA1B, PHLDA3, PHF21B, SIRT7, NAT16, CHLSN, SYT11, ZNF395, NGLY1, PKM, ATG9A, C8orf76, KLHL28, PLOD1, RBIS, STC2, PRSS53, USP37, PPP1R3B, EGLN3, SRD5A1, KDM3A, TENT5A, RBM15, NOCT, PRKAB2, CCDC142, RPS18, STK35, NACA2, PGK1, CCR10, VEGFB, THAP3, ENO1, CIZ1, AHDC1, RIN1, NKD2, IGSF9B, DNAJC1, ZNF292, LPO, GPR155, NKX3-1, PTPRU, WFDC5, RAC3, TRAPPC5, NGFR, SIDT1, PAIP2, LPAR6, ASPHD1, DNAI1, ANKRD37, LRRC37B, ALKBH5, CCDC9, FOXJ2, FCHSD1, ZNF337, PMP22, ACAP3, ZNF101, CRTC2, PHF1, ING1, NDUFV2, ZNF282, DBP, ZFPM1, PLXNB3, IGFBP3, ZP1, TBC1D17, CSPG4, SHOC1, CCSER2, PRICKLE3, LYPD3, DEDD2, CCDC184, PHRF1, C8orf82, ZNF646, RELA, RAP1GAP, ADGRV1, SEZ6L2, MAD1L1, NTAN1, ATG14, RPL18, PCDH1, CEP95, DNAJB9, CUL4B, GNG2, LRSAM1, GPI, RAB3A, IDH3G, DVL1, VEGFA, CRYBG3, MAFF, TREM1, MFAP4, SGSM2, TBL2, EPHB3, DLK2, SORL1, DDHD2, SNX14, HAND1, TTC9C, ZNF865, HJURP, FNBP1, ICAM5, TRMU, GUK1, PHLDB3, H2BC26, TAS2R30, CDKN1C, ELF4, SRRM2, LRRC8E, JOSD2, KIRREL1, SAP30, NEK6, ISG20, TCF7, RBM44, GRAMD1A, FNDC4, CACNA1G, B3GNT4, STARD3, SNX21, RTN4R, ARFGAP3, RUNX1, DOT1L, TMEM263, PPME1, SNX22, FAM168A, SCN3B, GOLGA6L10, FAM219A, JARID2, AKAP8, HCFC1R1, CCDC174, ZNF823, ARHGEF10L, KIFC3, HIPK3, APBA3, ABCB9, RETREG2, HMBOX1, AOC2, ATP2C1, LRRC15, ALKAL2, ELANE, TENT4A, ARLN, SLC35G6, INTS13, MOB2, MAP2K2, ZFAND2A, LARP6, AIFM2, TRIM29, PHLPP1, E4F1, GSK3A, PCBP3, KLF13, RBAK, ZSWIM6, AURKC, SUMO4, BTG1, S100A2, CLK4, GMPPA, NFKB2, TSHZ3, CLK3, VWA5B2, ARC, MCRIP1, PPP1R3E, TCEAL3, NOTCH1, PRSS35, PRRT2, SF3A1, ATXN2L, DIABLO, ZNF700, CFDP1, BNIP1, GRINA, RPS16, S1PR4, SHANK1, SEMA5B, FAM193A, PLOD2, AGAP1, TEKT3, BRI3, PLN, TMPRSS11D, PJA2, NFAT5, IP6K2, IMP3, MUC1, TENT5C, ZFYVE28, S100A4, VPS26C, RPS19, PRAF2, HYAL3, NREP, IRF9, SPTY2D1, DOK4, IL2RG, DLGAP4, CARMIL3, NUPR1, CEBPB, SESN1, ZMYM2, IFITM10, CNTN2, MICAL3, STAT3, DEPP1, UPRT, LRRN4, TGFA, KRABD4, TET2, ITGB3, SMAGP, TRO, KLF8, PLEKHH3, CYB5D1, CFAP161, STX6, KLF7, SMIM11, GAPDH, SNAP25, MRPL17, POLR1D, RHBDF1, UBAP1, HERC3, FNBP1L, SLCO4A1, CLSTN1, PXN, RSPH3, SLC6A8, TPGS1, MUC4, HRAS, GKAP1, SYCP2L, EFEMP2, GIPR, EGLN2, OST4, MSANTD2, POTEE, AGAP3, SNX31, LDHA, SLAMF7, RASSF4, OPTN, MRPL55, KLHL26, RTN2, IPMK, HSF1, SAXO4, BBC3, TNFRSF10B, TBC1D8B, SLC41A1, NAGS, ANKRD12, DHRS13, BAIAP2L1, CLK2, GNG5, ZNF787, EFNB1, LIMD1, GGN, USP28, JUND, CCDC110, RSRC2, WFDC10B, SLC6A6, GDPD5, GSE1, LVRN, TMEM9, SLC14A2, RPS27, NAPB, MAFK, PTGDR2, RCOR1, LRRC43, SYS1, PRSS3, CREG2, HACL2, ARRDC3, PPP3CC, BIRC3, MIDEAS, TRIP10, VKORC1, ZNF205, PTGFR, PLEKHA8, MAPK8IP3, PNCK, LOX, RNASE4, MPI, GOSR2, PPDPFL, CBARP, RPL37, ZFAND2B, RND3, NINJ1, MAP3K2, UBXN6, CDKL5, GYS1, RREB1, ZNF653, MFAP2, MALL, CSNK2A2, PPP1R14B, EXT1, NFIX, BBS9, TVP23C, MSANTD3, P2RY11, FAM163B, TBC1D9B, EPN1, MB21D2, BCL2A1, GOLGA7B, ZCCHC3, IFT20, SDC4, IQSEC3, RAB11FIP5, VWCE, FTL, MOSPD3, ZCCHC2, DOCK7, PRKCG, TINCR, LGALS1, SNTA1, XBP1, HYPK, ADORA2A, SCX, COL27A1, P4HA2, C3orf18, ADGRB1, ARHGAP45, ZNF697, HRH1, SLC2A3, DNTTIP1, ASS1, C1orf198, GGA2, MXRA7, EP300, LDHAL6B, ANO9, ADAP1, LRP2, ETS1, VIM, KIAA1755, YOD1, NDRG1, MARK4, KLC4, SIRPA, FCGBP, C4orf50, MAP2K7, BET1L, PLCH2, INSIG1, PPP1R11, OTUD3, MEX3D, TPT1, CYP11A1, AK4, TOP3B, PIGH, PKP3, TMEM200A, DPYSL2, IDS, ETV3, IZUMO4, BORCS6, ACVR1B, CRBN, IDUA, KCTD6, DNAJA4, SETD5, BOC, RPL36, RPL37A, GFI1B, APLN, MPP3, MXD1, PCBP1, ITPKC, SMAD7, ZFP1, KIAA0408, C9orf153, PBX2, L1CAM, TOM1, NR3C1, CRIP2, PTCH1, C8orf58, CACNA1D, RELL2, TPRN, FRS2, LPIN2, DNAJC25, NEU1, RAB38, ALDOA, ZNF511, SLC35E1, ASGR1, RASD2, CDON, KDELR1, TET1, YY1AP1, LAMB2, PANX2, AGTPBP1, LEMD1, THAP1, NR4A3, SLAMF9, EIF1, FOS, ADCY10, SAFB2, TOMM7, MSL1, ARHGAP35, PNMA2, TRNP1, RPL28, TNIK, TAP1, OSGIN1, CD6, PPP1R15B, EGLN1, BAHD1, FAM3A, TMEM255A, CDC34, KDM6B, RGL2, CDC42EP1, COX20, TMEM191C, LGALS9B, DNAJB1, TPSB2, APAF1, FAU, MORC3, UCN2, SEC31A, DPP9, PLPPR2, BCKDHA, ADAMTS16, TCAF2, NDEL1, ACBD5, KRT10, FAM162A, CRTC1, FZR1, FOXH1, STARD10, CRLS1, SNAI1, SYDE1, CDH3, PIGA, PAG1, MAPRE3, DCAF5, RNF113A, MKRN2, WASF2, RUSC1, GPR137, PPP1R18, DMTN, TMEM59L, FOLR1, AKAP5, RELB, CFAP45, CDKN2D, DUSP3, AKAP12, RRAS, ANO8, TRPM4, FERMT2, CDK19, TMUB1, SYP, RNF122, ZNF408, ESR2, FAM13C, MAGI2, ANO6, WSB1, ACVR1, HSD11B1L, TRADD, LONP1, TMEM39B, PPP1R3C, ITGA5, KLHDC10, ERBB3, CRLF2, NPR3, MED8, RBPMS, TNIP1, SDCBP2, BCAR1, MAPK11, TANC2, ARFGEF3, FBXO42, QRICH2, NLRP3, CDK20, YIPF1, MNT, MAPK8IP1, MAJIN, RABGEF1, MPZL2, HILPDA, TMEM25, MCRIP2, SOX12, IL3RA, EFL1, EFNA3, TFRC, DNER, RLF, EFR3B, ING2, RALGAPA2, TMEM141, RNF126, ITM2C, NPC1L1, GPR4, CCDC47, BAZ2A, PELI3, LDAF1, ZNF627, TRIM9, ALKBH7, LYSMD3, IER3, BCL6, UBE2V1, C5AR1, ARHGEF10, PBOV1, COMMD6, LMNTD2, TMEM158, BCOR, BHLHE41, GOLT1A, KDM2B, E2F7, TPBG, PDXP, HSPA5, PITPNC1, MAP2K1, TGM5, MTMR11, MISP, HCN3, SERINC2, KRT15, PDLIM1, ABHD4, EEF1AKMT4, NOS1AP, DHX40, SLC9A1, KCNT1, TCEA3, RASSF7, PLD6, PCP2, RSBN1, ELL, TMED1, MYADM, DIO1, PGAM1, FANK1, YIPF2, PLEKHO1, CARMIL2, KRT32, DDX47, SPEN, CD24, CTNND2, KMT2A, LRAT, TGFB1, DPCD, IER5L, SETBP1, LOC122526780, MRGPRX3, WDR45B, ANGPTL6, RAB8B, PPP2R5B, KDM4B, SMG1, CARS2, RUNDC1, GADD45A, CA12, ZXDB, ATF4, SPDYE1, ZBTB7C, CACNA1B, PSMA6, RGS9, FBRS, VASN, NR2F2, BAIAP3, TMEM176B, SELENOM, BMP7, SH3GL3, SLC25A36, DNAJC5, ALS2CL, ADAMTSL5, ZSWIM8, BCL11A, TPM2, SLC8A3, IRF7, FBXL8, SERPING1, ABTB2, SPDYA, SHB, METRNL, HEMK1, TSC22D3, DOCK3, TMEM184A, GALR3, CACNB3, NIM1K, RAB11B, MBD5, RNF144A, SIK1, TICAM1, TNFRSF19, SNAPC2, SLX9, YPEL5, ANKRD24, NTF3, EEF1A2, ZNF160, TMEM132A, PDE4A, CANX, PEX3, STX11, FOXO3, ANGPTL1, GOLGA4, NR6A1, MAST1, ZBTB1, FNIP1, NAMPT, RFX3, SDHAF1, ZBTB11, CSRP2, FXYD4, ERO1A, PAM, L3MBTL1, APLP1, EFNA4, SLC5A3, SLC1A1, RHOF, TNNT1, SERTAD2, IGFBP5, TAGLN2, CDKN1B, ANKZF1, SMCR8, ATF7, DBNDD1, TMEM11, CNN1, MARCHF9, EIF2AK3, GALNS, SMIM38, LOC114841035, DBH, GPR146, SHOX2, FSCN1, FNDC3B, SMG6, RNMT, ACAP1, MMP24OS, STK32A, PLCXD1, TMF1, GNB2, PDK1, TTC9, ZNF425, MRGBP, SLC43A2, STEAP3, TMSB10, SIAH2, ATOSB, MANBA, HES1, ALOX12, PITX3, ZMIZ2, SERF2, TMEM39A, C1orf21, PPP4R3A, RNF182, SPTB, DLG4, MIEF2, BTN2A1, CFAP96, LMTK3, DUOX1, KLK1, PGPEP1, OSR1, TRIO, ARL8A, GNRH1, EMD, ANG, LIN37, C9orf152, INPPL1, ZDHHC15, PFKFB3, TMEM44, LAMB3, KCTD17, HDAC5, RNF114, PATL1, SMG7, ZNF821, MEX3B, STAC, GSN, TNFAIP8, KIFC2, CEP85L, DAPK3, EID3, LRCH2, PINLYP, MAP7D2, DDAH2, PPDPF, SLC25A26, PRELID2, TTN, DIPK2A, CDK18, RNF181, TMEM41A, KCTD11, NPHP4, ESYT1, SLC2A4RG, TNRC6C, CDCA2, KDM5B, GSDMB, CXCL8, KIAA1958, SAMD1, TAF10, RNF19B, PLCD4, SBSN, BACH1, KIAA0753, ADPRHL1, TRIM11, GABBR1, TSEN34, CRKL, PPP1R15A, NDUFB8, FKBP2, CNOT12, RYBP, BNIP3L, CDC42EP5, JUNB, ADM, AP2S1, CD82, DYM, ARID5A, FLACC1, TBKBP1, RCOR3, ADAMTS9, BCL9L, TAB2, CECR2, PDE4C, DENND1A, BTBD2, MED15, CMIP, TRIM36, CLDN18, RAB6D, FAM13A, FOXD1, MDGA1, BAD, ZNRF1, EAF2, PFKL, PTGS1, TBXA2R, ROPN1L, ARHGAP4, NFIL3, TM4SF19, CD4, CYP4F22, MLPH, RHOB, ARID3A, OTUD1, PDLIM4, CTSD, TESK1, TUBA4B, SPSB1, SPRY1, ZNF575, GAN, TRAF4, OSMR, PPP1R16A, RARA, NLGN2, TNFAIP3, SLC2A13, ZXDC, RGS10, MRGPRF, KCNC1, TP53BP2, SWI5, NDUFB4, CGRRF1, R3HCC1L, RRAGC, MN1, ACBD3, TMBIM1, MTA3, RBMXL3, PSMA2, CELF5, RAVER1, NFKBIA, CREBRF, TFG, RRAGD, SHFL, GOLGA2, PANX1, NOL3, EBF2, CNOT8, SYTL2, PRRT3, PLEKHA2, KDELR3, PPP2R2B, EEF1AKMT3, REDIC1, ARID3B, PLPP1, GABRQ, MTCL1, BRWD3, GET4, CIC, PHF13, SLC2A1, NAV1, COL6A3, KMT2C, KCTD16, KIAA0319, VDAC2, MAK, CACNA1H, CREBBP, SMIM3, F8A1, GPRC5C, FAM219B, FGFBP2, CFAP36, CAPN7, LZTS3, RABAC1, POFUT2, MYPOP, WFDC1, TMEM214, PRR18, IRS2, FAM229A, ST3GAL1, ZNF34, DACT3, GLYAT, BLVRB, IL1RAP, SACK1F, ZNF524, SNCB, RGS19, CNNM2, TLE5, NUAK1, NCOR2, RPTOR, SLC11A1, IFFO2, CACNB1, ULK1, HERPUD1, ST3GAL5, CA9, CNTNAP1, B3GALT2, PTPRF, HK2, PLP2, MIMS1, GPRC5A, ZNF432, TPD52L1, CENPX, NCK2, MYL6B, LSM14B, P4HA3, TMEM63B, JPH4, BAG3, CARHSP1, KCMF1, KMT2B, DMPK, CNTFR, TSKU, KLF17, XYLT1, GLYATL2, CCDC124, TBC1D3L, ZNF48, EPS8L1, AJM1, ZBTB34, S100A10, PEAK3, ADAM20, CAVIN4, FN1, CCDC86, CDK5R1, MLLT3, ATXN1, IQSEC1, SPNS3, CEP295NL, SPAG4, PLXNA3, SEMA4B, GPRC5B, SMYD2, CXXC5, GDI1, XKR6, MEA1, PCBP2, DDX49, SMAD9, TADA2B, C1QL1, RNASET2, NFKBID, SH2B2, BCL7C, WFDC13, UBE2R2, NHEJ1, LATS2, NR1D1, TNXB, U2AF1, TMEM65, LRRC27, RPS19BP1, KIF13A, GLRX, PPM1D, NUDT18, KLF4, CXCR6, MARCHF3, GADD45GIP1, HES7, DZIP1L, LGI4, LCN1, SNX25, ZNF654, SMG9

Column: 12967_2025_7606_MOESM3_ESM.xlsx-Up_Regulated-Gene_Symbol
Genes (1849): BLVRB, XYLT1, KLF11, MOSPD3, GBE1, RRAS, ARVCF, UBA52, RNF181, TTC9C, DNAJC5, TLX2, ASS1, DHRS13, CHST15, KDM7A, SYDE1, UBTD1, FOSL2, STC1, PPP1R18, SPMIP6, TMPRSS11D, TPT1, NLGN2, TPRN, SYCP2L, SRSF4, TMEM80, BAHD1, LDHA, SPAG4, ARHGAP35, TBX2, HOXB9, STARD10, MCRIP1, SLC25A37, SWI5, GRAMD1A, NFAT5, TMEM141, MALL, RPS16, ELF4, CACNA1H, PYY, REEP2, TUBA4B, RHOG, EFEMP2, MAPT, TRIM11, RILPL1, ADAMTS16, MAPK7, TET1, BTBD2, TMEM191C, AHDC1, MPP3, CAPN7, ABTB2, RBM15, NAGS, DHPS, ZMYM2, GPRC5A, SNX33, LRP12, EIF4EBP1, CCDC107, CLN8, FNIP1, MRPS24, KCTD16, UFSP2, BCOR, USP28, IGFBP5, QPCTL, CACNB1, TNFRSF10B, KRT15, GADD45GIP1, F8A1, CIZ1, HRH1, SERTAD2, SYT11, MED15, NPR3, DVL1, LARP6, FAM229A, BAIAP2, HILPDA, VDAC2, MYPOP, DAPK3, ZDHHC15, CDC42EP5, ELOF1, IP6K2, HEMK1, POLR2H, PLEKHG3, MRPL55, UBALD2, IMPDH1, SYT7, CTSD, FLRT1, S100A2, RNF182, APLP1, FAM3A, CDON, EHD2, SPINT4, PACS1, CDC34, ATXN2L, SPATA2L, LPO, TPM2, KSR1, SLC25A36, DHH, BBS9, TRNP1, FN1, ZMAT5, ADAMTSL5, PITPNM2, RABAC1, GNRH1, SOX12, KRABD4, KCMF1, TSC22D3, JOSD2, OSMR, AMPD3, DACT3, ZNF395, RP9, OGFR, GRM4, HSD11B1L, COL13A1, PPP1R16A, FNBP1L, CIB1, ATG101, ZNF224, SH3BP5, GNAT1, CRYBG3, METTL26, ZBTB43, ARID5A, SMAP1, LOC122526780, GJC2, NEO1, STBD1, TRIM17, MAJIN, EAF2, TUBA4A, ERBB3, RHOB, SIGIRR, AJM1, SLC17A7, HSF4, GET4, SLC16A6, ZNRF1, SLC44A2, MICALL2, FCGBP, FHL2, SERPING1, PPAN, OTUD7B, CMIP, LRP1, KMT2A, CNOT8, PMP22, BRI3, CCDC110, DCAF5, SLC25A4, RASSF7, SMTN, PORCN, TIMP1, PAQR7, DOCK3, KLC4, BHLHE41, RBAK, IDUA, LRCH2, ARFGAP3, CCDC86, STK35, ANO7, POLR3D, NFIL3, TMEM41A, KDM4C, C1orf21, SF3A1, ANGPTL8, ZXDB, FZR1, KIFC3, YEATS2, HBP1, TLE6, VAT1, SLC25A26, CNOT12, RPL39, EGR1, TRAF4, DDX41, CACNA1D, IQSEC1, LGALS9B, NFIX, MAP3K12, DEDD2, LCOR, PRKRIP1, ALKAL2, ATN1, TMEM11, FAM193A, MSANTD3, ODAD3, FGFBP2, FCHSD1, MTFP1, DPCD, CDKL5, MTSS2, MED26, ASGR1, OTUD3, GDNF, MN1, PCGF2, TEKT3, KLF5, CNTN2, CDKN1B, SNX31, SLC22A8, BBS1, TNIK, DUSP1, TNFRSF10D, KLHL28, RBM39, SLC29A1, ESR2, AHNAK, CCNI, RND3, PANX1, SMCR8, PRRT3, NKAIN1, DOK4, H1-0, KDM5B, CLEC2B, HDAC11, FAM219A, ZBTB34, ATP2C1, LZTS3, COL5A1, RPL28, CREBRF, SEMA4D, KIAA1958, CABIN1, BCL7A, PFKFB4, BORCS6, INAFM1, C4orf50, CPEB2, BIN3, PLN, PLXNB3, RYBP, GALR3, SHFL, C3orf18, NTAN1, FBRS, PDLIM1, TFE3, EIF1, P2RY11, AGPAT2, ERRFI1, ZNF592, GADD45A, FAM193B, CDHR5, ITPRIP, MNT, LDHD, FOXJ2, BRSK2, PER2, ZNF646, ZNF432, RMP24, NHEJ1, KCTD17, SESN1, ZMIZ2, KIRREL1, NOCT, AKR7A2, SCN3B, RCOR3, MICAL3, FOXF1, PRSS35, SELENOW, PRRT2, GPR4, SLC2A4RG, ATF3, PTPRN, GPI, DDX49, SIRPA, RAB3A, RAP1GAP, GLIS2, GSK3A, GZF1, FSCN1, CARMIL3, FBLN1, TSLIG3C, GIMAP5, C1orf198, PLCXD1, NTF3, ANGPTL1, CNN1, PDK3, STARD3, DOK3, ZXDC, SIDT1, GGN, PCBP1, ISG20, FAM163B, ITM2C, ALKBH7, RPL18, ITGA5, RNF167, PFKL, CD6, ZNF823, RNF24, VWCE, HJURP, GDPD3, TCAF2, PELI3, CEBPB, CGRRF1, CFAP36, PHF21A, DPH1, TLE5, ZNF143, PNMA2, CDC42EP1, TMED1, SIPA1L2, F3, CDK20, XKR6, CACNB3, TEX29, C13orf46, ACADVL, MICA, CHIC2, NACAD, DAGLB, ANGPTL3, SLC12A4, GOSR2, EPB41L1, ZEB2, TM4SF19, ARL4C, IFT20, KMT2B, PPP2R5B, POTEE, PKP3, SLC11A1, TGFB1, LSMEM1, OTUD1, ADGRB1, MT1X, MYO1B, TMEM255A, RIMS3, ERF, TGFA, HERC3, ZNF574, NPHP4, INSIG2, DNAI1, RGL2, METRNL, FAM13C, RHOF, PLPP1, OSR1, IDH3G, PANX2, PEX3, NR3C1, SMG1, EMC6, POFUT2, RNF19A, ARRDC3, TMEM9, MUC13, TRPM4, DMTF1, IFFO2, KDELR3, FOXN3, RNF38, GRINA, SERINC2, PTGS1, MAMDC4, DDIT3, ZBTB7B, MAP1LC3B, CTDP1, EPAS1, TMCC2, LRP2, CCSER2, RIN1, PRR36, WFDC13, CERCAM, LGI4, P4HA1, DNER, EFL1, RGS10, RFNG, ZNF787, RASSF2, RNASET2, KIAA0408, ALDOA, NPIPB3, RNF114, PABPN1, TP53BP2, UPK2, COX20, CXCL8, TLCD3A, STAC, NAPB, JUNB, TAFA5, SDHAF1, SLC60A2, RNF150, PTPRF, TBL2, NFASC, NDRG1, AKAP5, CXXC5, RASA4B, SLC17A9, RAB20, TRPV3, LSM12, SACK1F, INTS13, HSPG2, ATF7, LACTB, GADD45B, TRIM29, SLITRK2, MKRN2, PDK1, BAIAP2L1, CRY2, NPTXR, RELA, CD82, SAXO4, SERTAD3, CEP95, P4HB, AP2S1, ANGPTL6, IGF1R, MRPS5, MXD1, PJA2, PIM2, ITPKA, ADAP1, HMBOX1, MINDY1, BNIP3, KRT10, NUAK1, CALCOCO2, SLC45A1, KANK3, XPNPEP1, S1PR2, TUBB2A, RARA, NHS, MB21D2, CEP295NL, FAM107B, KCTD6, FNDC3B, CATSPERG, EEF1AKMT4, SLAMF7, C8orf76, REDIC1, CD4, ERO1A, KLHDC10, FERMT2, BCL6, GSDMB, FLCN, RORA, TRAPPC5, FOXH1, CYB5D1, UPRT, PTPRU, SNAPC2, ITPR1, DLG4, RPS18, ZNF628, NGFR, FAM219B, NDUFV2, GNB2, CYP4F22, RETREG2, LRAT, LAMB3, CCDC142, TMEM158, PRR5L, TBC1D3L, IL1RAP, BRK1, KIAA1755, DDIT4, TRIM46, KLF13, PTP4A1, L3MBTL1, CNTFR, ALKBH5, SCRG1, ID2, TSHZ3, BMPER, ETS1, DDHD2, LDAF1, DNAJB1, CFAP20DC, ABL1, FKBP15, NAA80, DNAJB2, RCOR1, HEATR9, HIPK3, SYP, EGFL7, RASSF4, HSF1, DBP, BCKDHA, DENND1A, PLEKHA8, FTH1, DPP9, ING2, NAB2, NCK2, FANK1, BCL11A, OST4, SNAP25, TUFT1, GSE1, SNAPC3, TBC1D8B, ZNF233, MAPK8IP1, PLPPR2, EMC9, LRRC73, ARL8A, RAPGEF4, RASSF1, TPSB2, PAM, DOT1L, CRLF2, FRS2, HES7, HK1, PLCD4, ITGB3, ACBD5, EID3, CLU, CEP85L, C2orf92, FLACC1, GOLGA4, DDX47, SIK1, TBC1D9B, ABTB3, PCP2, FEM1C, FAU, SIAH2, DTNA, SERF2, U2AF1, ZNF627, RREB1, SBSN, COMMD6, HIC2, SLC2A1, ZBTB41, FAM13A, DLK2, PSD2, RPS28, MARK4, KIAA0319, TBX19, RALGAPA2, ATG9A, TMEM134, TANC2, NOG, RBPMS, AMPD2, ENTREP3, PTPRH, KCNC1, FNTB, LIMD1, KDM2B, ZNF337, LZTS2, VLDLR, RFX3, PHLDA3, BACH1, BNIP3L, DNTTIP1, GRB10, EIF4A1, LMAN1, UBE2O, UBE2V1, C19orf81, PHLDB3, HSPA5, ZNF34, ZNF700, SMIM38, EGLN2, EGLN3, GFI1B, GPR137, ZNF579, KDELR1, DSP, RABGEF1, PPFIA4, ADGRV1, CRLS1, VEGFA, SYS1, NXN, SCAPER, ZNF821, WDR45B, SPSB2, MYL6B, LVRN, RBM44, ETS2, APBA3, MED20, GABBR1, MPI, WFDC10B, DGKG, PPME1, LGALS1, PNCK, KLF7, VKORC1, RBIS, TMEM59L, ZIC2, ZCCHC2, PPP1R15A, FXYD4, ZNF526, MTMR11, NUPR1, IGSF6, LRP10, MAPRE3, LOX, WIPF2, RPTOR, AVPI1, EXT1, TMEM200A, NIM1K, LCN1, PGK1, HDAC3, ATF4, RPS19, GPHA2, RBMXL3, FHIP1A, HCN3, KDM4B, GPR21, DUSP3, TMEM263, PATL1, MAPK11, TAS2R30, FGF18, TMEM39B, KIAA2013, NLRP3, POLL, IDS, EMD, GDI1, SLC75A1, RAB11B, SLC2A3, EFNB1, CASKIN1, TTN, PBX2, MAPK8IP3, PPP1R3C, NGLY1, ACKR3, PHF1, PRKAB2, FTL, NFKBID, BACE2, VGF, RAC2, ZNF138, APLN, ACBD3, COL6A3, INPPL1, IGFBP3, PEAK3, UBC, CA3, HYPK, SMAD7, TTC9, RNF126, PLP2, SAFB2, CISH, PHF13, TRPT1, LONP1, TFRC, SUMO4, GOLT1A, CCDC47, PGM2L1, RNF144A, TOM1, PSMA6, SEC24D, GGA2, ERFL, NDNF, GLYATL2, IRF9, ACAP1, SPRED3, GSN, SRD5A1, ZFPM1, GLYATL1, GOLGA6L10, MMP17, TNFAIP3, SLC43A2, POFUT4, AURKC, KMT2C, BIRC3, ABCB9, LOC114841035, FAM149A, MYADM, PITPNC1, MEX3D, C2, CCDC124, MXI1, SAMD14, ZFAND2B, BMP7, IRS2, PRSS3, RAB40C, IER5L, COL20A1, RAB9A, RELB, LRSAM1, PCDH1, WSB1, EEF1AKMT3, SCX, SYTL2, CLSTN1, F12, BCL7C, LRRC15, TBX3, SETD5, SEC31A, PPFIA1, P4HA2, DYNLRB1, SERPINE1, TNS1, FNBP1, DIRAS1, SRRM2, GDPD5, COL11A2, ARID3A, SH3GL1, TPSAB1, HERPUD1, FSTL3, MKNK2, CTIF, TNKS, ST3GAL1, APBB3, SNX3, PHRF1, CRBN, PLEKHH3, MOB3A, MAP7D2, MRGPRF, IL32, EPOR, APAF1, PXN, SNAI1, PPP1R15B, ZMYND10, KLF17, FBXL8, CRKL, DMTN, RILP, SLC35G6, CA12, SYT5, DNAH10, CUL4B, PSMA2, CDKN1A, VWA5B2, KIF13A, WFDC1, ZFP1, PPP1R11, CARMIL2, PHPT1, FBLIM1, ZRSR2, POLR1D, SLC14A2, BAX, CECR2, MAPK3, CRABP2, ABCB6, LRRC8E, NOTCH1, SH2D3A, POLR2J, TEF, TNFAIP8, ZNF408, TMEM176B, SEMA5B, RNF112, KLF4, PHF21B, CHLSN, ALOXE3, CCDC174, COA8, MEA1, SLC6A12, TCEA3, SPDYE5, TAF10, MED10, DDAH2, PHC3, TINCR, DIO1, NARF, MORC3, KCNH1, FAM20A, BTN2A1, LMNTD2, CCDC9, ABCA7, NUDT18, TMED9, CLIP2, BOC, SACK1G, LYPD1, LYPD3, SDCBP2, SFSWAP, AP3S1, HSPB6, ANKRD12, RPLP2, SEC31B, ZCCHC3, RBPJ, CDK19, TEC, AKAP12, C8orf58, ROPN1L, MRC2, ELL, CDRT4, ZYX, SMG7, TPGS1, MPZL2, TNNT1, TENT5A, SPNS3, TOMM7, SLC38A5, CD24, SOAT2, PINLYP, FIBCD1, SLC26A6, HAND1, FOS, TICAM1, IQSEC3, UCN2, AOC2, SDC4, STAT3, KLK1, CD3D, SMIM3, ADAMTS9, NREP, SPTY2D1, HIVEP2, CTSH, DLX2, LAMB2, UNC5B, JUN, ICAM5, ZNF865, MLX, CREBBP, LTBP3, RPL37, MTA3, ADAM32, HRAS, GTF2F1, TOP3B, LPAR6, BAIAP3, KIAA0753, COL7A1, RFX2, FHL3, S100A4, RASD2, LRP2BP, PPP2R2B, PIAS4, LRRN4, GLYAT, NFKBIA, BCL2L2-PABPN1, RPS19BP1, LEMD1, TBXA2R, MAP2K2, IGSF9B, ZFYVE1, RUNX1, PTGDR2, C5AR1, YOD1, TENT5C, MSL1, DYM, ADRA1B, ELANE, CDC42, DNAJA4, TMSB10, RGS19, CENPX, XBP1, ANO8, RAB13, DMWD, GPRC5C, TJAP1, PTGFR, TNRC6C, MFAP4, USP37, ASB14, PLEKHA1, FOXO6, NFKB2, DUOX1, CBARP, TMEM65, PDXP, CLDN18, SLC1A1, RAB38, GOLGA6L9, TMEM44, MARCHF9, ATOSB, CREG2, GPRC5B, ALOX12, MATR3, DBNDD1, CGN, RHPN2, MLPH, PPP1R3E, ZNF160, XRRA1, HP, PLAUR, SESN2, VIM, ACVR1B, EPN2, BET1L, SPINDOC, MBD5, FOXO3, MINK1, TRADD, UBXN6, SAP30, COL17A1, TMEM132A, CACNB4, EPS15L1, NRN1, PRICKLE3, SUPT5H, SMNDC1, CRISPLD2, ATXN1, NPEPPS, PHF3, PPP3CC, BRD4, INSIG1, OSER1, CACNA1B, ARLN, PKD1, CARHSP1, OBSCN, P4HA3, DIABLO, MTCL1, RNF2, NINJ1, LEAP2, SNX14, CBX4, JMJD6, TRMU, ENO2, TNNT3, MAP2K1, BRSK1, DDX50, RAC3, ALDOC, TAGLN2, MIDEAS, AKAP10, FAM110A, PLD6, AKAP8, DOCK6, EPS8L1, DBH, RNMT, USP12, KDM6B, FHL1, ABHD4, PMEPA1, RAB8B, ANKRD24, ARMCX2, TENT4A, FAM162A, MIB2, SLC35E4, MXRA7, VASN, CLK2, PLEKHO1, SLC8A3, PIM1, GABRQ, IL3RA, RNASE4, MEX3B, ANO6, PRR18, PFKP, ZBTB25, TRIP10, IFITM3, THAP3, IPMK, SPDYA, SIRT7, MAD1L1, MUC1, RNF40, EPN1, ARL6IP4, ZSWIM8, SLCO4A1, IPPK, GPSM1, CLEC4A, CIC, NENF, EPHB3, BOK, BTG1, SGSM2, GPT2, RELT, CXCR6, MANBA, LDHAL6B, SDK1, PMM2, SMAD9, SNX21, RLF, C9orf153, NCOR2, S100A13, RSBN1, COL27A1, LPIN2, ATG14, ULK1, ARHGEF39, GPR22, GKAP1, KCNT1, UQCRHL, TMUB1, AIFM2, CFAP161, SYT17, SPATS2, BAZ2A, TFEB, GNA13, RPS27, SHB, NAT16, ZSWIM6, LMTK3, BHLHE40, IZUMO4, RHBDL1, ZNF581, AGAP3, OPTN, COL1A1, EEF1A2, NDUFB8, LRRC37B, KLK5, ZNF524, CNTNAP1, ZNF185, LATS2, PGAM1, SAMD1, GAPDH, KDM3A, TRIO, UBAP1, ESYT1, E4F1, CBLB, ANO9, STX11, PARP6, ZFYVE28, PDE4A, CCDC62, TAP1, FOLR1, KLHL26, FSD1L, NAMPT, CTNND2, LRRC42, RPL37A, GRIK4, MRGBP, ZBTB7C, ZBTB1, ZNF653, MAP1LC3B2, ADAM20, RNF19B, C8orf82, OR52B4, CACNA1G, JAM2, GLRX, RAB6A, ITPKC, DNPEP, GRIN2B, PCYT1B, RNF113A, ARHGEF10L, PDLIM4, DOCK7, SLC39A7, ALS2CL, ZNF79, NFKBIL1, IL18BP, STEAP3, MED8, KDM2A, SMS, YIPF1, VEGFB, STC2, PFKFB3, HK2, TMEM178B, SH3BP1, EPB41L4B, SLC6A6, STX6, DCUN1D3, PPP4R3A, ARHGEF10, HS6ST1, IFITM10, IL11, LIN54, CLK4, EBF2, NR2F1, SHOX2, PCBP2, ZNF703, ELOA, ZNF48, SPTB, QRICH2, CARS2, FAM174C, TP73, FBXO42, RNF122, PLXNA3, NCKIPSD, TNK1, KLHL17, TMEM63B, MTCH1, EZH1, RGS9, MFSD2A, CIART, SFMBT2, PPP1R14B, UBE2M, EDA2R, SLC35E1, TBC1D10A, DUSP23, CRTC2, PLOD2, TMEM214, SLC2A13, ATP2C2, THEMIS2, YIPF2, KCNJ11, SARNP, TET2, PARP16, TMEM184B, PER1, SORL1, RAB11FIP5, SIM2, RPS21, IKBIP, BAD, NOS1AP, TBC1D17, SEZ6L2, HELZ, SAMTOR, ENO1, CCSAP, ARHGAP45, CLCN2, ZNF385A, CREBZF, CFAP45, NOL3, PDE4C, TESK1, NR1D1, NPRL2, PPP2R2C, BANP, RUNDC1, CRTC1, GNG2, PCBP3, ADM, GIT1, LYSMD3, LSM14B, MFAP2, OSGIN1, WHRN, SPACA6, BCL9L, MZT2B, IBA57, PIGA, TADA2B, TNXB, THAP1, TPD52, SEMA4B, ST3GAL5, SMG9, FAM78B, SEC61A1, CDH24, ARID3B, TSEN34, CAVIN4, ARFGAP1, MLLT3, BRD2, RELL2, ETV3, FOXC2, PPP1R12B, GIPR, AGAP1, DEPP1, TRNAU1AP, CA5B, ZNF654, SPSB1, RRAGC, DNAJC1, EFNA4, KRABD3, TBKBP1, ACVR1, SACK1A, EFR3B, CSNK2A2, BRWD3, RPL36, PPP1R13L, MAGED2, MATK, TREM1, MUC4, ZNF133, MSANTD2, GPR155, SH2B2, RPL27A, SLAMF9, DDB2, FBXW5, PMM1, RIOK3, ZFAND3, TGM5, HYAL3, GPS2, TMEM40, NAV1, PET100, YPEL5, PLSCR3, PLEKHA2, SSBP2, LRIG1, GRK5, PELO, DEDD, AGTPBP1, RSRC2, SHOC1, MIEF2, ZNF205, KIFC2, E2F7, FAM168A, PLIN2, PRSS53, BCAP29, NELL2, SMYD2, CLDN14, IER3, MKRN1, TCF7, MAGI2, SLC6A8, ING1, SPOCK1, B3GNT4, NACA2, DZIP1L, SLPI, H2BC26, MAK, CANX, ACVR2B, SLC16A3, TMUB2, MDGA1, CDK5R1, C1orf54, SPICE1, RAB6D, PLCB3, SNTA1, NKD2, CBFA2T2, COLEC11, KLF8, JUND, SLC5A3, DPYSL2, SNX25, UGP2, TBC1D3, NOTCH4, PGM1, COPS9, MAFF, ASPHD1, SEC24A, RAB39B, CLK3, TMEM255B, MMP24OS, PPP1R21, ARHGAP4, ARC, CBL, TMEM25, DLGAP4, CIAO3, UAP1L1, ADPRHL1, PTCH1, HMOX1, CLK1, NR4A3, S1PR4, SHANK1, AKAP17A, MAP2K7, NDEL1, FNDC4, TSC22D4, NUP58, ZNF470, ADAMTSL2, NEK6, KRT17, CCDC102A, ZNF2, RSPH3, EBLN2, SRCIN1, R3HCC1L, NNAT, BCAR1, PDLIM2, TVP23C, MAFK, CRMP1, NEFL, BAG3, BBC3, PIGH, TPI1, HCFC1R1, STK32A, SMOX, DIPK2A, CDCA2, ETV2, NECAB2, GAN, CELF5, ZNF697, NEU1, TPST2, TPD52L1, L1CAM, AK4, ANKHD1, LNPK, CA9, SH3GL3, KDM5C, UHRF2, WFDC3, TNFRSF19, PTTG1IP, JPH4, PLOD1, PHLPP1, GPR146, ARFGEF3, LBX2, RTN4R, TGFBR1, SLC9A1, PPDPF, MPP2, CREB3, PPDPFL, PLCH2, CSTA, GUK1, ISYNA1, ZNF425, PLA2G4D, CFDP1, EIF1B, GOLGA2, TMOD1, PGPEP1, C1QL1, FOXD1, TMF1, GYS1, LRRC27, PPP1R3B, TNIP1, SEC61G, SPEN, PRAF2, ZNF101, ZBTB4, ICAM1, IGFBP4, FBXO44, CCNG2, KRT32, ANKRD37, FAM161B, ANG, FRAS1, RUSC1, WFIKKN1, UNC119, GOLGA7B, TMEM39A, ANKRD55, WASF2, ZNHIT3, TSKU, DNAJC25, CDKN2D, ADCY10, KCTD11, SETBP1, YY1AP1, GJB3, B3GAT2, ZNF292, FAM167B, PLXNA4, PRELID2, DMPK, IL2RG, NKX3-1, TPBG, CSRNP1, SERTAD1, ZNF575, TMEM45A, TMEM184A, ZBTB11, SH3TC1, TXNDC17, ZNF282, SH3BGRL3, RPS29, CCR10, RNF215, MRPL17, CDR2L, RAB3IL1, BNIP1, NR2F2, MISP, MZT2A, COMTD1, RGS3, EGLN1, HCN2, UBE2R2, NPC1L1, HACL2, SPRY1, LRRC43, IMP3, EP300, VPS37D, CCDC184, WFDC5, FAM117B, TRIM36, PITX3, MRGPRX3, PIP5KL1, PPM1D, ACAP3, CAPN5, SPDYE1, TRIM9, ADORA2A, JARID2, THAP8, MAP3K8, CDH3, NFKBIE, ZP1, DHX40, MAGIX, MAST1, CYP11A1, MIMS1, BCL2A1, CDK18, SMAGP, IRF7, ZNF264, S100A10, NR6A1, B3GALT2, CSRP2, CSPG4, MAP3K2, GNG5, TRO, RRAGD, SMG6, SELENOM, RHBDF1, SLC2A14, ANKZF1, NPC2, PAG1, CD99, CDKN1C, MARCHF3, FKBP2, EIF2AK3, NOP53, RNF187, AEN, TCEAL3, ZFAND2A, SLX9, RTN4RL2, GMPPA, RAVER1, NDUFB4, CFAP96, SPATA7, DNAJB9, EOLA1, VPS26C, KRT16, PAIP2, IL17RD, TAB2, C9orf152, LIN37, SNX22, PEA15, SMIM11, RTN2, PRKCG, FKBP8, PKM, TMBIM1, HES1, GRIA1, MOB2, PBOV1, HDAC5, GALNS, AVPR2, DRC9, ZNF511, BCL11B, MCRIP2, TRIM8, GYPC, SNCB, PNRC1, ZNF699, ENPP2, ELL2, NPHP3, TFG, CRIP2, GPR160, C6orf132, SLC41A1, EFNA3, MRNIP, CNNM2, ZDHHC9
